Source: Rummagene, which extracts columns of genes from supplementary tables. Genes are given as human symbols even where the study used another organism, and not in the table's order.

Genes (7): GPX1, GPX3, HP, MTHFR, NOS3, PON1, SOD1
Column: v1.xml-Table_1-Gene

Paper: PMC3595058
